Paper: PMC9524946
Gene lists read by software from the paper's tables and supplementary files (Rummagene). Names were converted to human gene symbols, whatever the organism studied; row order is not kept.

Column: medi-101-e30782.nxml--Unnamed_0
Caption: Tables 2 and **3**  Comparison of Lobar and Non-Lobar ICH results for Alzheimer’s disease risk SNPs related to amyloid processing and cholesterol metabolismGeneCR1BIN1CLUSPON1PICALMSORL1ABCA7EXOC3L2CASS4
Genes (9): BIN1 CLU SPON1 SORL1 ABCA7 CR1 CASS4 PICALM EXOC3L2
